Source: Rummagene, which extracts columns of genes from supplementary tables. Genes are given as human symbols even where the study used another organism, and not in the table's order.

Genes (472): ABCC5 ABCG5 ABHD14A ABLIM1 ACP2 ACSL5 ACTR5 ADAD1 ADARB2 ADAT1 ADCY2 ADCYAP1 ADRA2A AGAP1 AGBL4 ALDOA ALPK2 ANAPC5 ANKFN1 ANKRD29 ARFGAP2 ARHGAP24 ARHGAP25 ARID1B ARL4A ARMC2 ARRB1 ASAH1 ASCC3 ATG3 ATG7 ATOH1 ATP11B ATP2C2 ATP6V0A1 ATP6V1E2 ATRNL1 AZI2 B3GNT4 B3GNT5 BCL10 BCL2L12 BCL7A BHLHE41 BMP10 BMP4 BPI BRD10 C5 CACNA1E CAMK2A CAMK4 CAMKK2 CAPZB CASP6 CATSPER1 CBLN2 CBR4 CCDC152 CCDC80 CCDC85B CCNA1 CCNY CCR10 CD44 CDC45 CDH19 CDIPT CDKAL1 CDX1 CDYL2 CELF4 CEP135 CFL1 CHMP4B CHRM3 CHST11 CLDN1 CLDN16 CLDN5 CLGN CMC1 CMIP CMYA5 CNTNAP1 COASY COL14A1 COPA CORO1C COXFA4 CPT1C CRADD CRY2 CSF1 CST6 CSTF2T CTDSP1 CTSW CXCL14 DCC DDB1 DDB2 DDR1 DENND1A DGKD DIABLO DLGAP1 DNM3 DOC2A DPF2 DRAP1 DUSP6 DYNC2LI1 DYNLT2 DYSF EDNRB EEF1G EFEMP2 EIF1AD ELP2 EPHA1 EPHA6 EPHA7 EPHB3 EPS8L3 EXOC1 EXOC4 EZH1 FAM135B FAM180A FAM78B FAT2 FBXL7 FCGRT FEM1C FER1L6 FGL1 FHIP1A FHOD3 FIBP FLNB FMN1 FOS FOSL1 FOXN1 FRMD8 FSD1L FZD8 GABARAPL2 GAL3ST3 GAR1 GGH GHR GHRH GJB7 GKN1 GKN2 GLCE GNAL GNS GOLGA1 GPR180 GPR45 GPR62 GRAMD1B GRIA1 GRID2 GRIN3A HLX HNRNPA0 HPGD HRH1 HS3ST2 HSD17B1 HSDL2 ID2 IGF1R IGF2R IL18BP IL2 IL6ST IL7 IMMP2L IMMT INO80E INSC INTU IRF1 IRF3 IVL KCNAB1 KCNH5 KCNN2 KCTD13 KIAA0825 KIAA1755 KIAA1958 KIDINS220 KLHL24 KLHL3 KTN1 LAMA1 LARP1B LBP LHX2 LRFN5 LRP6 LRRC43 MADD MAGEF1 MAGI1 MANSC4 MAP1A MAP3K7 MAP6D1 MCCC1 MCF2L2 MCM10 MCOLN3 MCTP1 MEIS2 MLANA MLX MLXIP MNAT1 MOCOS MPPE1 MRPL35 MRPS35 MSR1 MSS51 MTUS2 MUS81 MVP MYBPC3 MYO1D MYT1L NAGK NALF1 NCSTN NEBL NEDD4L NEDD9 NEK6 NEUROG1 NHLH1 NKAIN3 NMNAT3 NOL4 NOSIP NPC1 NR1H3 NRCAM NRG3 NRIP1 NRXN1 NUMA1 OPTN OSBPL1A P2RX4 PACSIN3 PALLD PARP3 PCBP4 PCM1 PDCD4 PDCL PDE4D PDE9A PDZD9 PGM2 PGPEP1L PHC2 PHF10 PHF14 PHIP PHYH PIGF PIK3C3 PKP4 PLCD4 PLEKHH2 PLEKHH3 PLXDC2 PNP PNRC1 POC1A PPFIBP1 PPIP5K1 PPP2R5E PPP3CB PPP4C PRICKLE2 PRKCQ PRKG1 PRMT1 PROKR1 PRR12 PRRG2 PSMC3 PSMC3IP PTCD3 PTPRB PTPRM PTX3 RABGAP1 RAD51B RAE1 RAP2B RASGEF1B RASSF3 RASSF8 RBBP8 RBFOX1 RBM38 RBMS3 RBPJ RC3H2 RCN3 RCOR3 REEP1 RGS9 RHOQ RIOK3 RMND5A RNASE10 RNASE12 RNF121 RNGTT ROBO1 RPL29 RPN2 RPRD1A RPS11 RRAS RRH RRP9 RSPH3 RTKN2 RUNX1T1 RYR2 S100A11 SARM1 SART1 SAXO6 SCAF1 SCAI SCEL SCIN SCLT1 SCOC SEPHS1 SESN1 SETBP1 SEZ6L2 SFTA2 SHOC2 SIX4 SLAIN1 SLC10A1 SLC11A1 SLC13A2 SLC1A2 SLC1A6 SLC22A1 SLC25A45 SLC28A3 SLC32A1 SLC35A5 SLC35C1 SLC35D4 SLC36A1 SLC37A1 SLC38A4 SLC38A6 SLC38A9 SLC39A13 SLC39A6 SLC44A1 SLC46A1 SLC6A1 SLC6A11 SLC6A7 SLC8A3 SMOC1 SNX32 SOCS5 SORCS1 SORCS3 SOWAHB SOX21 SPEF2 SPI1 SPO11 SPRY1 SRC SRSF12 SRSF5 SSH1 SSPN SSR3 ST6GAL2 STAM2 STK39 STPG2 STRBP SYDE2 TAGAP TAL2 TAOK2 TAS2R41 TAS2R60 TBC1D1 TBK1 TBX6 TCHHL1 TERF2IP TGDS TGFBRAP1 TGM2 TIFAB TIGD3 TMEM106B TMEM138 TMEM184C TMEM207 TMEM231 TMEM232 TMEM247 TMEM26 TMEM38B TNFSF15 TP53BP1 TRAF5 TSKS TSKU TSPAN9 TUBGCP4 UCMA UNC5C USP10 USP37 USP40 USP54 UXS1 VARS2 VEPH1 VIL1 VTI1A VWA3A VWDE WDR37 WDR89 YEATS2 YPEL3 ZBTB26 ZBTB6 ZCWPW2 ZDHHC6 ZFHX4 ZHX1 ZNF292 ZNF341 ZNF362 ZNF365 ZNF385B ZNF521 ZNF532 ZNF638 ZP4 ZSCAN29 ZYX
Column: EVA-15-501-s001.xlsx-Table_S10-Table_S10_Prioritization_results_of_introgression_genes
Caption: blocks showing average LD of greater than 0.2 in blocks of five SNPs (Table **S2**)  Table S1‐S13  Click here for additional data file

Genes (75): ACTR1B ADA2 ADARB2 ADGRD2 ARHGEF15 ARHGEF18 ARMC2 BLTP1 CD209 CDH19 CECR2 CRTAM DHX36 DNAH6 DSC3 DYNLT2 ELP2 ENO4 ERAP2 ERMAP FGF23 FRMPD2 GINM1 GPRIN3 GRM8 HK2 IFNGR2 IL17RA ITM2B KATNIP KIAA1671 LAMB4 LBP LIPI LYRM2 MAN2A1 MCM10 MICAL2 MKI67 MTCL2 MTUS2 MVB12B MYO15B NR6A1 PAIP2B PDE11A PEX11G PIK3AP1 PIP5K1B PKHD1L1 PROKR2 PTPRN RABEPK RECQL5 REEP1 RGS9 SAXO5 SCLT1 SERGEF SFRP5 SLC13A4 SLC22A2 SMIM34 SORBS1 SOWAHB THNSL2 TMIGD2 UBXN6 YIPF2 ZFYVE27 ZNF358 ZNF425 ZNF638 ZNF691 ZNF789
Column: EVA-15-501-s001.xlsx-Table_S12-Unnamed_1
Caption: blocks showing average LD of greater than 0.2 in blocks of five SNPs (Table **S2**)  Table S1‐S13  Click here for additional data file

Paper: PMC8965386
